Paper: PMC6360275
Source: Rummagene, which extracts columns of genes from supplementary tables. Genes are given as human symbols even where the study used another organism, and not in the table's order.

Column: ddy375.nxml--ID
Caption: performed to identify genes with expression significantly associated with altered HD AAO and progression (**Table 1**)  FAN1 expression is associated with slowed HD progression and delayed AAOOCA2HERC2HERC2P9NDNL2FAN1CHRNA7ARHGAP11AGREM1AVENCHRM5SLC12A6NOP10GOLGA8AGOLGA8BAQRZNF770
Genes (15): AQR ARHGAP11A AVEN CHRM5 CHRNA7 FAN1 GOLGA8A GOLGA8B GREM1 HERC2 NOP10 NSMCE3 OCA2 SLC12A6 ZNF770
